Source: Rummagene, which extracts columns of genes from supplementary tables. Genes are given as human symbols even where the study used another organism, and not in the table's order.

Genes (31): FAR2 MYLK3 MPPED2 MMP2 LBP PSD2 KIRREL3 HECA NCAN NUDT13 OR5AS1 CLEC5A NMI MT1A FKBP6 PSMG3 STON1-GTF2A1L ST6GAL2 HLA-F ANKMY1 CHI3L1 CMKLR1 AKAP12 GTF2IRD1 GABRA4 TRPS1 AKAP9 FGFR1 SEMA4F RFPL4B NCOA4
Column: nihpp-rs2957915v1.pdf-5-Gene

Genes (30): MECOM CALB1 DDX46 C1QTNF7 MTNR1B SYDE1 MAPT NMNAT2 AXIN2 MAP1LC3A PLCD3 OR5M1 ZFAT RNASE3 SLC25A24 PHACTR3 LRTM1 KRTAP13-4 TNFSF9 ZFP42 NKX2-3 NPAS2 NT5M CLDN3 CROCC BCKDK SIX6 TCHH OPCML FOXP2
Column: nihpp-rs2957915v1.pdf-5-Gene_1

Genes (33): PFKP PDF EGR2 FOXF2 SEMA7A TLE4 UCKL1 GPM6A SLTM C14orf39 COL4A3 SOST KCNQ3 ADCY10 STK32B TFAP2C GMPS KIRREL2 CCR5 IL1A LHFPL2 GNG2 STAU2 CNDP2 GIPR KRTAP20-1 NOC4L OLFM3 KCNK10 AMOTL1 C1D OC90 NFATC1
Column: nihpp-rs2957915v1.pdf-5-Gene_2

Paper: PMC10312929
